Paper: PMC11463110
Gene lists read by software from the paper's tables and supplementary files (Rummagene). Names were converted to human gene symbols, whatever the organism studied; row order is not kept.

Column: 13287_2024_3969_MOESM1_ESM.xlsx-Supplementary_Table_2-Unnamed_6
Genes (160): ABHD5, ALOX5AP, ANGPT1, ANKRD28, ANXA2, APEX1, ARMH1, ATP5F1E, BAALC, BCL2A1, BLVRB, BRI3, BTF3, BTG1, C1QTNF4, CD14, CD164, CD300A, CD34, CD36, CD38, CD68, CD82, CD9, CD99, CDA, CDK4, CDK6, CEBPD, CKAP4, CLEC11A, COTL1, CST3, CSTA, CTSB, CTSD, CTSH, CTSS, CTSZ, CXCL8, CYBB, DDAH2, EBPL, EEF1A1, EEF1B2, EEF2, EGFL7, ENO1, FBXL5, FCER1G, FCN1, FGR, FLT3, FPR1, FTL, GATA2, GRN, H4C3, HBB, HINT1, HK3, HLA-DPA1, HLA-DPB1, HLA-DQA2, HLA-DRA, HLA-DRB5, HMGA1, HMGB2, HNRNPA1, HOPX, HSH2D, HSP90AB1, IFITM3, IGFBP7, IL17RA, IMPDH2, ITGA4, ITGAM, ITGB2, ITM2A, KCTD12, KIT, LDHA, LDHB, LILRA5, LRP1, LRRK2, LYZ, MEGF9, MGST3, MNDA, MS4A6A, MYB, MYH9, MYO1F, NAMPT, NAP1L1, NCF1, NCF2, NPM1, NPR3, NRIP1, NUCB2, PADI4, PEBP1, PLAUR, PLBD1, PLEC, PROM1, PSAP, PTPRE, RAB31, RACK1, RETN, RGS2, RPL10, RPL10A, RPL3, RPL5, RPL7A, RPLP0, RPS18, RPS2, RPS23, RPS3, RPS4X, RPS5, RPS6, RPSA, S100A11, S100A12, S100A4, S100A6, S100A8, S100A9, S100P, SAMHD1, SAT1, SCPEP1, SEPTIN11, SEPTIN6, SERPINA1, SERPINB1, SLC11A1, SLC25A37, SLC25A39, SLC2A3, SLC2A5, SMIM24, SPINK2, SPN, SPTBN1, SSBP2, STAB1, STMN1, STXBP2, TSPO, TYMP, TYROBP, VCAN

Column: 13287_2024_3969_MOESM1_ESM.xlsx-Supplementary_Table_5-Supplementary_Table_5_List_of_genes_for_HSC_MPPs_functional_modules
Genes (15): ADGRG1, AKR1C3, ARHGAP22, BEX3, CD34, CDK6, CPXM1, DPYSL3, EMP1, LAPTM4B, MMRN1, NYNRIN, SMIM24, SOCS2, ZBTB46

Column: 13287_2024_3969_MOESM1_ESM.xlsx-Supplementary_Table_5-Unnamed_1
Genes (114): ABCB10, ACIN1, ACVR1B, ACVR2A, ANKRD54, ASXL2, BRD1, CASP8, CCL3, CCL5, CCR1, CD101, CD4, CD74, CREB1, CSF1, CSF1R, CSF3, CTNNBIP1, DCSTAMP, DLK1, EEIG1, ETS1, EVI2A, EVI2B, FADD, FAXDC2, FES, FOS, FOXO3, GATA1, GATA2, GFI1B, GNAS, GPR68, GSK3B, HAX1, HCLS1, HIF1A, HMGB1, HMGB2, HOXA5, HSF1, HSPA1B, ID2, IFNG, IKZF1, IL12B, IL17A, IL20, IL23A, IL3, IL34, IL5, INHBA, INPP5D, ISG15, ITGAM, ITGB3, JAG1, JUN, KAT7, KDM1A, KLF10, LEF1, LEP, LIF, MAPK14, MED1, MIMS2, MPL, MTURN, NCKAP1L, NEDD9, NINJ1, NOTCH2, NR1I4, OCSTAMP, PITHD1, PLA2G3, POU4F1, POU4F2, PPARGC1B, PPP3CA, PRKCA, PRKDC, PRMT1, RAB7B, RB1, RCOR1, RIPK1, ROR2, RPTOR, RUNX1, SCIN, SLC9B2, SMAP1, STAT1, STAT3, STAT5A, STAT5B, TAL1, TESC, TGFB1, THPO, TMEM64, TNF, TNFRSF11A, TNFSF11, TRAF6, TREM2, TRIB1, TYROBP, ZFP36L1

Column: 13287_2024_3969_MOESM1_ESM.xlsx-Supplementary_Table_5-Unnamed_2
Genes (39): AICDA, ATAD5, ATRX, BRCA2, CDC45, CDC7, CDT1, DACH1, DBF4, DNA2, DONSON, E2F7, E2F8, FBXO5, FGFR1, GINS1, GINS3, ILKAP, INO80, LIG1, MCM2, MCM3, MCM4, MCM5, MCM6, MCM7, NUGGC, PCNA, POLA1, RAD51, RECQL5, RTEL1, RTF2, SENP2, TK1, UPF1, WIZ, ZMPSTE24, ZPR1

Column: 13287_2024_3969_MOESM1_ESM.xlsx-Supplementary_Table_5-Unnamed_3
Genes (289): ABCC1, ACKR2, ACKR3, ACKR4, ADAM10, ADAM17, ADAM8, AGR2, AGTR1, ALOX5, ANO6, ANXA1, APP, ARHGEF16, ARHGEF5, ARRB2, BCAR1, BIN2, BSG, BST1, C1QBP, C3AR1, C5AR1, C5AR2, CALR, CAMK1D, CCL1, CCL11, CCL17, CCL19, CCL2, CCL20, CCL22, CCL24, CCL25, CCL26, CCL28, CCL3, CCL4, CCL5, CCL7, CCL8, CCN3, CCR1, CCR10, CCR2, CCR3, CCR4, CCR5, CCR6, CCR7, CCR8, CCR9, CCRL2, CD74, CH25H, CHGA, CKLF, CLXN, CMKLR1, CNR2, CORO1A, CORO1B, CREB3, CRK, CRKL, CSF1, CSF1R, CSF3R, CTSG, CX3CL1, CX3CR1, CXADR, CXCL1, CXCL10, CXCL11, CXCL12, CXCL13, CXCL14, CXCL16, CXCL17, CXCL2, CXCL3, CXCL5, CXCL9, CXCR1, CXCR2, CXCR3, CXCR4, CXCR5, CXCR6, CYP19A1, CYP7B1, DAPK2, DEFB114, DNM1L, DOCK4, DPEP1, DPP4, DUSP1, DYSF, EDN1, EDN2, EDN3, EDNRA, EDNRB, EGR3, ELMO2, ENG, ENPP2, EPHA2, EPHB1, F2RL1, F7, FCER1G, FFAR2, FGF1, FGF16, FGF18, FGF2, FGF4, FGFR1, FLT1, GAB1, GAS6, GBF1, GPR15LG, GPR18, GPR183, GPR35, GPSM3, GREM1, GSTP1, HBEGF, HGF, HMGB1, HMGB2, HOXB9, HRG, HSD3B7, HSPB1, IFNG, IL12A, IL16, IL17B, IL17RA, IL17RC, IL1B, IL23A, IL34, IL4, ITGA1, ITGA9, ITGAM, ITGB2, JAM3, JAML, KDR, KIT, LBP, LEF1, LGALS3, LGALS9, LGMN, LOX, LPAR1, LYN, LYST, MAPK1, MAPK3, MCU, MDK, MET, MIF, MMP2, MMP28, MMP9, MOSPD2, MPP1, MSMP, MST1, MSTN, MTUS1, MYO9B, NBL1, NCKAP1L, NEDD9, NINJ1, NOD2, NOTCH1, NOX1, NR4A1, NRP1, NUP85, OXSR1, P2RX4, PADI2, PARVA, PDE4B, PDE4D, PDGFB, PDGFD, PDGFRA, PDGFRB, PF4, PGF, PIKFYVE, PIP5K1A, PLA2G7, PLEC, PLEKHG5, PLXNB3, PPBP, PPIA, PPIB, PREX1, PRKCA, PRKCD, PRKCQ, PRKD1, PRKD2, PRSS56, PTK2, PTK2B, PTN, PTPRJ, PTPRO, RAB13, RAC1, RAC2, RAC3, RARRES2, RHOG, RIN3, RIPOR2, RPL13A, RPS19, S100A14, S100A8, S100A9, S1PR1, SBDS, SCG2, SELL, SEMA5A, SERPINE1, SHH, SLAMF1, SLAMF8, SLAMF9, SLC12A2, SLC37A4, SLC8B1, SLIT2, SMOC2, SNAI2, SPI1, SPP1, STAP1, STK39, SWAP70, SYK, TAFA4, TCN1, THBS1, THBS4, TIAM1, TIRAP, TMEM102, TNFAIP6, TNFSF11, TNFSF14, TNFSF18, TPBG, TREM1, TRPM2, TRPM4, TRPV4, VAV1, VAV3, VCAM1, VEGFA, VEGFB, VEGFC, VEGFD, WNK1, WNT5A, XCL1, XCR1
